Paper: PMC12726586
Source: Rummagene, which extracts columns of genes from supplementary tables. Genes are given as human symbols even where the study used another organism, and not in the table's order.

Column: Table3.xlsx-string_interactions-net-Gene1
Genes (171): ACTL6A, ADAM8, AFG3L2, ANP32E, ANXA2, ANXA4, ARG1, ARPC1A, ATF6, ATG2A, ATP5F1A, ATP5F1B, ATP6V0B, BABAM1, BAZ2B, BCS1L, BGLAP, BUD31, CASP5, CCT4, CCT7, CD300A, CENPC, CHMP2A, CKAP5, CLIP4, COMMD8, COPS4, COQ10B, CPOX, CTSO, CXCR2, CYC1, DHX34, DNMT1, DPAGT1, DYNC1LI2, DYNLT3, DYSF, ECI2, EIF2B4, ELP1, ENOPH1, EOGT, EXOSC8, FCGR3B, FMNL1, FOXO3, FPR1, FURIN, GAB2, GCA, GLMN, GMPR2, GPN1, GRINA, GRK6, GUF1, HCK, HDAC1, HIBCH, HLA-DMA, HMBOX1, HMGN3, HNRNPR, IARS2, ICAM2, IER2, IL17RA, IL18R1, ILF2, IMPDH1, IP6K1, JAK3, KARS1, KAT8, KDM7A, KIF13A, KIF1B, KIFBP, KRIT1, LAMP2, LYN, MAEA, MAGED2, MAP3K2, MCCC1, MCM3, MGAM, MIOS, MMP9, MRPL16, MRPL39, MRPL9, MRPS14, MTCH2, MTIF2, NDE1, NFYC, NLRX1, NOL8, NOP56, NT5C2, NUP205, NUP54, NUS1, OS9, P2RY13, PADI4, PCNA, PDHA1, PHYH, PJA2, PLAUR, PMF1, PPIA, PPIE, PPP4C, PSMD2, PSME4, PSMG1, PTAFR, PTCD3, PTK2B, PUS7L, PWP1, RAB5C, RAB9A, RACGAP1, RANBP1, RBM34, REPS2, RFC1, RPE, RPF1, S100A9, S1PR4, SCFD1, SCP2, SELL, SH2B2, SLC12A6, SLC25A37, SLC25A6, SLC6A6, SMCHD1, SPIN1, SRPK2, SUCLA2, TCEA1, TDG, TFB2M, TGFBR2, THOC2, TIMM17A, TNFSF14, TOMM70, TTC19, TUBA1C, U2SURP, UBA5, UBB, UPF1, UTP11, UTP6, UTRN, VDAC3, VPS45, WAS, YWHAQ, ZNF516

Column: Table3.xlsx-string_interactions-net-Gene2
Genes (172): ACTL6A, ACTR5, ACYP1, AFG3L2, ANXA2, ANXA4, ARG1, ARL6IP1, ARPC1A, ATF6, ATG14, ATP5F1A, ATP5F1B, B9D2, BASP1, BAZ2B, BGLAP, BUD31, CAT, CCT4, CCT7, CD300A, CENPC, CHMP1B, CKAP5, CLEC2D, CLIP4, COPS4, COQ10B, CORO1A, CPOX, CXCR2, CXorf38, CYC1, DDX39A, DENND5A, DHX34, DNMT1, DOK3, DPAGT1, DYNC1LI2, ECI2, ECPAS, EIF2AK3, ERF, EXOSC8, FASTKD3, FASTKD4, FCGR3B, FMNL1, GAB2, GCA, GGCT, GLMN, GPN1, GRK3, GUF1, H3-3B, HCK, HDAC1, HIBCH, HLA-DMA, HNRNPR, IARS2, ICAM3, IL10RB, IL13RA1, IL17RA, ILF2, IMPDH1, ITFG2, JAK3, JUNB, KARS1, KIF13A, KIF1B, LAMP2, LYN, MAEA, MCCC1, MGAM, MINPP1, MMP9, MRPL16, MRPL34, MRPL39, MRPL9, MTCH2, MTIF2, NDE1, NOP56, NR1D2, NT5C2, NUAK2, NUP205, NUP54, NUS1, OS9, P2RY13, PADI4, PCNA, PDE4B, PDHA1, PDHX, PHF10, PHYH, PJA2, PLAUR, PNN, POP5, PPIE, PPP4C, PSMD2, PSME4, PTAFR, PTCD3, PTK2B, PWP1, RAB2A, RAB5C, RAB9A, RACGAP1, RAF1, RANBP6, RBM34, REPS2, RFC1, RNFT1, RPF1, RRN3, S100A9, S1PR4, SCP2, SELL, SH3BP2, SLC12A2, SLC15A3, SLC16A7, SLC25A6, SRPK2, SUCLA2, TBCB, TCEA1, TDP2, TERF1, TFB2M, TGDS, TGFBR2, THOC2, TIMM10B, TIMM17A, TIMP2, TM6SF1, TNFRSF10C, TOMM70, TRIM8, TTC19, TTC31, TUBA1C, U2SURP, UBA5, UBB, UPF1, USP32, UTP11, UTP18, UTP6, UTRN, VAMP4, VPS45, WAS, YWHAQ

Column: Table1.xlsx-MetaDE-test-sig-Symbol
Genes (1103): ABCA5, ABCA7, ABCD2, ABCD4, ABHD14A, ABHD17B, ABHD2, ABHD5, ABTB2, ACADVL, ACBD4, ACIN1, ACP2, ACTL6A, ACTR3, ACTR5, ACVR1B, ACYP1, ADAM8, ADAMTS6, ADCY9, ADGRE1, ADGRE5, ADGRL1, ADGRL2, ADH1B, ADIPOR1, ADM2, AFG3L2, AGFG1, AGO3, AHSP, AIG1, AIRIM, AKAP5, AKAP6, AKR1B10, ALDH1B1, ALDH6A1, ALG13, AMHR2, AMIGO2, AMOT, AMPD1, AMY2B, ANAPC2, ANKFY1, ANKLE2, ANKRD1, ANKRD34C, ANKRD40, ANP32E, ANTKMT, ANXA2, ANXA4, AP1S1, AP2A2, AP3B2, APBA1, APBB1, APOBR, ARAP2, ARC, ARG1, ARHGAP26, ARHGEF2, ARHGEF26, ARHGEF5, ARL14, ARL4A, ARL5A, ARL6IP1, ARPC1A, ARRB1, ARSB, ASCL1, ASTN2, ATF6, ATG14, ATG2A, ATP10A, ATP1A3, ATP1B1, ATP2A3, ATP5F1A, ATP5F1B, ATP6V0B, ATP9A, ATXN1, ATXN2L, AURKB, AVL9, B2M, B4GALT1, B9D2, BABAM1, BACH2, BAD, BAG3, BANF1, BANK1, BASP1, BAZ1A, BAZ2A, BAZ2B, BCL7B, BCLAF1, BCORL1, BCS1L, BEND5, BFSP2, BGLAP, BGN, BIN2, BIRC2, BMP1, BMP7, BNIP3L, BPY2, BTG3, BTNL8, BUD31, C11orf71, C12orf43, C1orf35, C6, CA3, CADPS2, CALU, CAMK4, CAP1, CAPRIN2, CASP5, CASR, CAT, CBLC, CCDC102B, CCDC181, CCDC30, CCHCR1, CCP110, CCR5, CCT4, CCT7, CD101, CD151, CD2AP, CD300A, CD5, CD59, CD6, CDC25A, CDHR1, CDHR2, CDK13, CDK17, CDK5, CDKN2D, CDON, CEACAM6, CEBPZ, CENPC, CENPN, CENPT, CFAP44, CFAP69, CFHR3, CHAC1, CHD9, CHERP, CHKA, CHMP1A, CHMP1B, CHMP2A, CHMP2B, CHMP7, CHODL, CHRM4, CHRNA3, CHRNA6, CHRNG, CHST15, CIB2, CIDEB, CKAP5, CLCN4, CLEC11A, CLEC2D, CLIC2, CLIP1, CLIP4, CLUH, CMAS, CNGA3, CNTN1, COG7, COL4A5, COL7A1, COL9A1, COMMD8, COPS2, COPS4, COQ10B, CORO1A, CORO1B, COX7A1, CPE, CPNE3, CPOX, CRIM1, CRLF2, CRMP1, CRTAM, CRYAB, CRYZ, CST3, CSTB, CTBP2, CTNNAL1, CTSD, CTSO, CUX1, CXCL2, CXCL3, CXCR2, CXorf38, CYB561D2, CYB5B, CYC1, CYP4F11, CYP4F3, CYTL1, DAAM1, DAG1, DCT, DDX27, DDX39A, DDX51, DENND5A, DGKQ, DGLUCY, DHRS7B, DHX34, DLG2, DMXL2, DNAAF2, DNAI4, DNAL4, DNMT1, DOCK4, DOK3, DPAGT1, DPP4, DRC8, DRD1, DUSP10, DYNC1LI2, DYNLT3, DYSF, ECI2, ECM1, ECPAS, EDC3, EEF2, EFHD1, EFL1, EFR3B, EGR4, EHD3, EHHADH, EIF2AK3, EIF2B3, EIF2B4, EIF2D, EIF4A1, EIF4E, ELAVL4, ELOVL4, ELP1, EMX1, ENDOU, ENOPH1, ENTR1, ENTREP1, EOGT, EPHA4, EPHB4, EPPIN, ERF, ERI3, ERLIN1, ERMAP, ERO1B, ESM1, ESRRG, ETFA, ETNK1, EXOSC8, EXPH5, EZH2, F10, F7, F9, FAM107A, FAM13B, FAM193A, FAM90A1, FANCA, FANCL, FAR2, FARP2, FASTKD3, FASTKD4, FBXL6, FBXO40, FCGR3A, FCGR3B, FCN3, FDFT1, FDX1, FGF5, FGF8, FGFR1, FMNL1, FMOD, FNDC11, FOXJ2, FOXO3, FPGT, FPR1, FRAT2, FSCN3, FURIN, FXYD7, FZD2, GAB2, GABRR2, GAD1, GADD45A, GALC, GALNT2, GAMT, GCA, GCDH, GCLM, GCNT3, GDE1, GDF10, GET1, GFOD1, GFPT1, GFRA2, GFRA3, GGA2, GGCT, GINS1, GIT2, GLMN, GLT8D1, GMPR2, GNA11, GOLGB1, GP9, GPATCH2L, GPKOW, GPN1, GPR137B, GPR162, GPR19, GPR32, GPR37L1, GRINA, GRK3, GRK4, GRK6, GRM4, GRN, GSDMD, GTF2A2, GUF1, GYPA, GYPE, GZMK, H2AC16, H2AP, H2BC17, H3-3B, H3C8, H4C4, HAT1, HCK, HDAC1, HDAC2, HDAC9, HDC, HEATR1, HECA, HELZ, HERC3, HIBCH, HLA-DMA, HLA-DQA2, HMBOX1, HMG20B, HMGB3, HMGN3, HNMT, HNRNPR, HOMER1, HOXD3, HP, HP1BP3, HPRT1, HPX, HS3ST3A1, HSD17B2, HSPA13, HTR1E, IARS2, ICAM2, ICAM3, IER2, IFI44, IFNA16, IFNA8, IFT140, IGF1R, IGF2BP2, IL10RB, IL13RA1, IL17RA, IL18, IL18R1, IL37, ILF2, IMPDH1, INPP1, INPP4A, INPP5F, INPPL1, INTS1, INTS13, IP6K1, IQCH, ITFG2, ITGB7, ITM2A, ITPR1, IZUMO4, JAK3, JPH3, JUNB, JUP, KANSL1L, KARS1, KAT8, KCNA4, KCND3, KCNG1, KCNJ2, KCNQ4, KDM7A, KIF13A, KIF1B, KIFBP, KLF9, KLHDC3, KLHDC8A, KLHL18, KLHL22, KLHL23, KLK8, KLKB1, KPNA5, KRIT1, KRT12, KRT37, KRTAP4-7, L2HGDH, LALBA, LAMP2, LARGE1, LARS2, LBH, LBR, LDAF1, LEMD3, LGALS13, LILRB4, LIMD1, LIN7C, LITAF, LMBRD1, LMTK1, LOX, LRCH4, LRP2, LRRC42, LRRC59, LSG1, LSM12, LUZP4, LY6G6C, LY6G6D, LYN, LYSET, MACF1, MAD2L1, MAEA, MAGEA1, MAGED2, MAML3, MANBA, MANSC1, MAP2, MAP2K5, MAP3K2, MAP3K9, MAPK1, MAPK1IP1L, MASP2, MC4R, MCCC1, MCCC2, MCFD2, MCM3, MCUB, MED1, MED31, MEN1, METTL16, METTL18, METTL3, METTL9, MGAM, MINPP1, MIOS, MLST8, MMADHC, MMP26, MMP3, MMP9, MNS1, MOB3B, MOCOS, MOCS2, MORC2, MORF4L1, MPI, MPO, MRPL16, MRPL2, MRPL34, MRPL39, MRPL9, MRPS14, MSN, MSRB1, MSTN, MTCH2, MTCL1, MTF1, MTHFSD, MTIF2, MTMR2, MUC16, MXD3, MXI1, MYF6, MYH8, MYL10, MYO15A, MYO5C, NAA35, NAA50, NAGLU, NANOGP8, NAP1L3, NAV3, NCAPD3, NDE1, NDUFAF1, NEB, NEBL, NEK9, NES, NFYB, NFYC, NGB, NIBAN1, NID2, NLGN4X, NLRX1, NME6, NMI, NOC3L, NOC4L, NOL6, NOL8, NOL9, NOP14, NOP56, NOSIP, NOTCH1, NOX3, NPAP1, NPAS1, NPAS2, NPHP4, NPPC, NPY, NQO1, NR1D2, NR1I2, NR3C1, NR5A2, NRG1, NRP2, NT5C2, NTAQ1, NUAK2, NUCKS1, NUDT13, NUDT2, NUDT4, NUMA1, NUP133, NUP205, NUP37, NUP54, NUPR1, NUS1, OAS2, ODAD2, OGFOD1, OGFRL1, OPRL1, OR12D3, ORC3, OS9, OTUB2, OTUD3, P2RX3, P2RY10, P2RY13, P2RY2, PADI4, PAK3, PALM2AKAP2, PALS1, PANK2, PARG, PAWR, PBX2, PCBP4, PCDH8, PCGF2, PCMT1, PCNA, PCSK1, PDCD5, PDE3A, PDE4B, PDE6B, PDHA1, PDHX, PECAM1, PEX11A, PEX11B, PEX26, PFDN1, PGC, PHACTR1, PHF10, PHKA1, PHKG2, PHYH, PI3, PIEZO1, PIGA, PIGB, PIGH, PIH1D1, PIK3C3, PIK3CB, PIK3CD, PIK3R3, PIN1, PIR, PITPNM1, PJA2, PKIG, PKLR, PKNOX1, PLA2G3, PLA2R1, PLAUR, PLCB4, PLCL2, PLEKHO2, PLN, PLPP3, PLSCR3, PLSCR4, PLXND1, PMEPA1, PMF1, PMM1, PMP2, PNN, POLR1F, POLR2C, POMGNT1, POP4, POP5, POU3F2, PPA1, PPFIA1, PPIA, PPIE, PPIP5K1, PPP2CA, PPP2CB, PPP2R2D, PPP2R5C, PPP2R5E, PPP4C, PPP4R3B, PPP5C, PRAME, PRDM8, PRIM2, PRKD1, PRMT2IP, PRPSAP1, PRR15L, PRRG4, PRUNE2, PSG4, PSKH1, PSMC6, PSMD2, PSMD5, PSME4, PSMG1, PSORS1C1, PTAFR, PTCD3, PTER, PTGES, PTGES2, PTK2B, PTPRD, PTPRN, PTTG1, PTX3, PUS3, PUS7L, PWP1, PYCR1, PYGB, R3HDM4, RAB11FIP1, RAB21, RAB2A, RAB5C, RAB9A, RACGAP1, RAD51D, RAD54L2, RAF1, RANBP1, RANBP3, RANBP6, RAPGEF5, RARB, RARRES2, RASIP1, RASL11B, RBM12, RBM34, RBM4, RBMS1, RC3H2, RDH11, RDH14, REN, REPS2, RET, RFC1, RFC2, RFX1, RGS11, RGSL1, RHBDF2, RHO, RIMS1, RNF121, RNF186, RNF19A, RNF24, RNF38, RNF39, RNFT1, ROGDI, ROR2, RPE, RPF1, RPL23, RPL3L, RPS6KB2, RREB1, RRN3, RRP8, RTP4, RUBCN, RUBCNL, RUSC2, S100A10, S100A6, S100A9, S100PBP, S1PR1, S1PR2, S1PR4, SAGE1, SALL1, SALL2, SAXO6, SC5D, SCAI, SCFD1, SCN10A, SCN7A, SCP2, SCRN1, SCT, SDHAF3, SDK2, SEC23A, SECTM1, SELL, SEMA4D, SERPINF1, SH2B2, SH3BP2, SH3BP5, SH3GLB1, SHFL, SHH, SHTN1, SIGLEC9, SKP2, SLC12A2, SLC12A6, SLC13A3, SLC15A3, SLC16A7, SLC17A5, SLC17A9, SLC20A1, SLC25A21, SLC25A37, SLC25A6, SLC28A2, SLC37A4, SLC4A4, SLC50A1, SLC66A2, SLC6A6, SLC7A1, SLC7A9, SLC9A2, SLC9A5, SLC9B2, SLCO1B3, SLCO4C1, SMARCAL1, SMARCC2, SMCHD1, SMIM10L1, SMYD5, SNAPC3, SNAPC4, SNF8, SNX10, SNX13, SOCS5, SOS2, SOX12, SOX17, SOX9, SP3, SPAG8, SPAST, SPEG, SPIDR, SPIN1, SPINK5, SPON1, SPRR3, SPTAN1, SPTBN5, SRF, SRGAP3, SRPK2, SRSF9, ST3GAL1, ST3GAL5, ST6GALNAC4, ST7L, ST8SIA2, STAM2, STC2, STIM1, STK3, STMN1, STOM, STUB1, STXBP3, SUCLA2, SUGP2, SULT1A2, SUMO2, SUPT3H, SUPT6H, SURF2, SUSD6, SWAP70, SYN3, SYNM, SYPL1, TADA3, TAF6L, TAGLN, TAGLN3, TAL1, TAOK1, TAOK2, TAPBPL, TASP1, TBC1D22A, TBCB, TBCE, TBXAS1, TCEA1, TCF21, TDG, TDP2, TEAD4, TERF1, TEX11, TEX264, TFB2M, TFIP11, TGDS, TGFB1, TGFBR2, THNSL1, THOC2, THOC6, TIGAR, TIGD6, TIMCC, TIMM10B, TIMM17A, TIMP2, TJAP1, TLE2, TLK1, TLR5, TLR7, TLX1, TLX3, TM6SF1, TMA16, TMCO1, TMEM101, TMEM134, TMEM144, TMEM14A, TMEM156, TMEM209, TMEM94, TMOD2, TMOD3, TMUB2, TMX2, TNFAIP2, TNFRSF10C, TNFRSF21, TNFSF14, TNS4, TOB2, TOGARAM1, TOMM70, TOPBP1, TPP1, TRAF2, TRAF3, TRAP1, TRAPPC4, TRAPPC9, TRIL, TRIM27, TRIM29, TRIM46, TRIM8, TRMU, TROAP, TRPC1, TRPM4, TSBP1, TSHR, TSPAN9, TTC12, TTC13, TTC19, TTC31, TTLL3, TUB, TUBA1C, TUG1, TULP4, TUT7, TWNK, U2SURP, UBA5, UBAC1, UBAP1, UBB, UBE2V2, UBE4B, UBP1, UCP1, UFM1, UGGT1, UMOD, UPF1, UROD, USH1C, USP32, UTP11, UTP18, UTP6, UTRN, VAMP4, VAV2, VDAC3, VEGFB, VPS26C, VPS35, VPS45, VPS50, WAS, WBP2, WDR12, WDR46, WDR55, WNT1, WWC3, XPOT, XRCC4, YIF1B, YIPF3, YIPF4, YWHAQ, ZBBX, ZBTB14, ZDHHC18, ZFTRAF1, ZIC1, ZIC4, ZMAT4, ZMIZ1, ZMIZ2, ZMYM1, ZNF20, ZNF200, ZNF225, ZNF250, ZNF253, ZNF26, ZNF263, ZNF267, ZNF322, ZNF391, ZNF408, ZNF507, ZNF516, ZNF549, ZNF550, ZNF562, ZNF574, ZNF585B, ZNF606, ZNF613, ZNF710, ZNF780B, ZNF814, ZNF85, ZRSR2, ZSCAN16
